Gene lists read by software from the paper's tables and supplementary files (Rummagene). Names were converted to human gene symbols, whatever the organism studied; row order is not kept.

Genes (20): EPAS1 CALR EPO HIF3A GATA1 DNMT3B EGLN1 HIF1A EED GATA2 ASXL1 FLT3 CEBPA CBL GSN AKT1 CSF3R EPOR DNMT3A EZH2
Column: hs9-7-e885-s001.xlsx-Supplemental_Table_S1-Supplemental_Table_S1

Genes (19): PTPRT NPM1 IDH1 JAK2 MPL PIAS2 KIT NRAS KDM6A PRPF40B IDH2 NF1 KRAS MECOM JAK1 PTEN IKZF1 PRMT5 NFE2
Column: hs9-7-e885-s001.xlsx-Supplemental_Table_S1-Unnamed_1

Genes (12): VHL SH2B3 TET2 U2AF1 STAT5B STAT3 WT1 ZRSR2 TP53 STAT5A SUZ12 TPO
Column: hs9-7-e885-s001.xlsx-Supplemental_Table_S1-Unnamed_2

Genes (12): IDH2 SRSF2 NRAS ASXL1 KRAS SF3B1 EZH2 DNMT3A TET2 TP53 U2AF1 IDH1
Column: hs9-7-e885-s001.xlsx-Supplemental_Table_S2-Unnamed_1

Paper: PMC10158927
